Paper: PMC7222322
Source: Rummagene, which extracts columns of genes from supplementary tables. Genes are given as human symbols even where the study used another organism, and not in the table's order.

Column: 13567_2020_792_MOESM2_ESM.xls-Additional_File_2-Unnamed_1
Caption: Master Mix (Qiagen) as described earlier [8]. Primers are listed in the Additional file **2**  Additional file 2. List of genes identified in LC–MS screening, and primers and results from real-time PCR
Genes (12): AIF1L, ARHGAP25, BIN2, CEBPB, DNASE2, FYB1, GLIS2, IL4I1, LCP2, NCF1, PRCP, WIPF1
